Paper: PMC4253402
Gene lists read by software from the paper's tables and supplementary files (Rummagene). Names were converted to human gene symbols, whatever the organism studied; row order is not kept.

Column: oncotarget-05-8853.nxml--Category
Caption: expression data from 42 ccRCCs in the International Cancer Genome Consortium [43] revealed that SLC**1**  SLC1A1, SLC1A3, GRIA3 and FYN gene expression is correlated with the expression of known HIF target genes in clear cell renal cell carcinomasHIF TargetsLDHABNIP3CA9SLC16A3VEGFANon-HIF target
Genes (5): BNIP3, CA9, LDHA, SLC16A3, VEGFA
